Paper: PMC7296029
Source: Rummagene, which extracts columns of genes from supplementary tables. Genes are given as human symbols even where the study used another organism, and not in the table's order.

Column: 41598_2020_66377_MOESM4_ESM.xlsx-Sheet1-Unnamed_1
Caption: Supplementary Table S3
Genes (34): ATG10, ATG101, ATG12, ATG13, ATG14, ATG16L1, ATG16L2, ATG2A, ATG2B, ATG3, ATG4A, ATG4B, ATG4C, ATG4D, ATG5, ATG7, ATG9A, ATG9B, BECN1, BECN2, GABARAP, GABARAPL1, GABARAPL2, MAP1LC3A, MAP1LC3B, MAP1LC3B2, MAP1LC3C, RB1CC1, SNX30, SNX4, ULK1, ULK2, WIPI1, WIPI2
